Source: Rummagene, which extracts columns of genes from supplementary tables. Genes are given as human symbols even where the study used another organism, and not in the table's order.

Genes (434): AFF1, AFF4, AGO2, AHR, AR, ARID1A, ARID2, ARID3A, ARID4B, ARNT, ARRB1, ASCL1, ASH1L, ATF1, ATF2, ATF3, ATF4, BACC1, BACH2, BATF, BATF3, BCL10, BCL11A, BCL11B, BCL3, BCL6, BCLAF1, BCOR, BHLHE40, BICRA, BMAL1, BMI1, BRAF, BRCA1, BRD1, BRD2, BRD3, BRD4, BRD7, BRD9, BRF2, CBX3, CBX7, CBX8, CCAR2, CD74, CDCA5, CDK12, CDK7, CDK8, CDK9, CDKN1B, CEBPA, CEBPB, CEBPZ, CHAF1A, CHD1, CHD2, CHD3, CHD4, CHD7, CIC, CLOCK, COBLL1, CPSF3, CREB1, CREBBP, CSTF3, CTBP1, CTCF, CTCFL, CTNNB1, CUX1, CXXC1, DAXX, DNA2, DNMT3A, DNMT3B, DPF2, DUX4, E2F1, E2F3, E2F4, E2F6, E2F7, E2F8, EBF1, EBF3, EGR1, EGR2, EHF, ELF1, ELF2, ELF3, ELK1, ELK4, ELL2, EN1, EOMES, EP300, EPAS1, ERCC6, ERG, ESR1, ESRRA, ETS1, ETV1, ETV5, ETV6, EZH2, FLI1, FOS, FOSL1, FOSL2, FOXA1, FOXA2, FOXF1, FOXM1, FOXO1, FOXP1, FUS, FXR1, GABPA, GATA1, GATA2, GATA3, GATA4, GATA6, GFI1B, GLI2, GRHL2, GRHL3, GTF2B, GTF2F1, GUCY1B1, HAND1, HAND2, HAT1, HCFC1, HDAC1, HDAC2, HDAC3, HDAC6, HIF1A, HIRA, HMBOX1, HMGB1, HMGN3, HNF1A, HNF1B, HNF4G, HNRNPK, HNRNPL, HNRNPUL1, HOXA4, HOXA9, HOXB13, HOXB7, HOXB8, HOXC9, HSF1, ICE1, IKZF1, ILF3, ING2, ING5, INO80, INSR, INTS11, INTS12, INTS13, IRF1, IRF2, IRF2BP2, IRF3, IRF4, ISL1, JARID2, JMJD1C, JMJD6, JUN, JUNB, JUND, KAT2A, KAT2B, KAT7, KDM1A, KDM2B, KDM5A, KDM5B, KDM5C, KDM5D, KDM6A, KDM6B, KLF4, KLF5, KLF6, KMT2A, KMT2C, KMT2D, LEO1, LMNA, LMO1, LYL1, MAFF, MAFK, MAPK1, MAX, MAZ, MBD2, MBD3, MBD4, MCM2, MECP2, MED1, MED12, MED16, MEF2A, MEF2B, MEF2C, MEN1, MLLT1, MLXIP, MORC2, MPHOSPH8, MTA2, MXD3, MXI1, MYB, MYBL2, MYC, MYCN, MYH11, NAB2, NANOG, NCOA1, NCOA2, NCOA3, NCOR1, NCOR2, NELFA, NETO2, NEUROD1, NFATC1, NFATC2, NFE2, NFE2L2, NFIC, NFKB1, NFKB2, NFYA, NFYB, NFYC, NIPBL, NKX2-1, NKX2-5, NONO, NOTCH1, NR1H4, NR2C2, NR2F1, NR2F2, NR3C1, NR3C2, NR4A1, NRF1, NSD2, OTX2, PAF1, PAX5, PAX6, PAX8, PBX1, PBX3, PCBP1, PCF11, PCGF1, PCGF2, PDX1, PGR, PHF2, PHF8, PHIP, PIAS1, PIAS4, PLAG1, PML, POU2AF1, POU2F1, POU2F2, POU5F1, PPARG, PRDM1, PRDM11, PRDM14, PRKDC, PROX1, PTBP1, PYGO2, RAD21, RAG1, RARA, RB1, RBBP5, RBPJ, RCOR1, RCOR2, REL, RELA, RELB, REST, RFX5, RNF2, RUNX1, RUNX1T1, RUNX2, RXRA, RYBP, SETD1A, SETDB1, SFPQ, SGF29, SIN3A, SIX1, SIX2, SIX5, SKI, SMAD1, SMAD2, SMAD3, SMARCA2, SMARCA4, SMARCA5, SMARCB1, SMARCC1, SMC1A, SMC3, SMCHD1, SNAI2, SNAPC2, SNAPC4, SNAPC5, SON, SOX2, SOX8, SOX9, SP1, SP140, SP4, SPDEF, SPI1, SREBF2, SRF, SRSF1, SRSF4, SRSF9, SS18, SSRP1, STAG1, STAG2, STAT1, STAT2, STAT3, STAT5A, SUMO1, SUMO2, SUPT20H, SUPT5H, SUZ12, TAF1, TAF3, TAF7, TAL1, TASOR, TBL1XR1, TBP, TBX21, TBX5, TCF12, TCF3, TCF7L2, TEAD1, TEAD4, TERF1, TET2, TET3, TF, TFAP2A, TFAP2C, TFAP4, TFDP1, TLE3, TOP1, TP53, TP53BP1, TP63, TRIM28, TRPS1, TRRAP, TSC1, U2AF1, UBE2I, USF1, USF2, USP7, VDR, WDR5, WRNIP1, XBP1, XRCC4, XRCC5, YAP1, YY1, ZBTB16, ZBTB33, ZBTB7A, ZC3H11A, ZEB1, ZFX, ZHX2, ZIC2, ZIC5, ZKSCAN1, ZMYND11, ZMYND8, ZNF143, ZNF217, ZNF274, ZNF280D, ZNF341, ZNF366, ZNF711, ZNF750, ZZZ3
Column: 12864_2023_9692_MOESM2_ESM.xlsx-Supplementary_table_S1-Supplementary_Table_1_List_of_cell_type-dependent_TFs
Caption: type-dependent (52%) TFs from the 69 TFs (Fig. 3E, Figs. S6 and 7, Table S**1**)  Additional file 2: Supplementary Table 1. List of cell type-dependent TFs

Genes (288): AFF1, AHR, AR, ARID1A, ARNT, ARRB1, ASCL1, ATF2, ATF3, ATF4, BCL10, BCL11A, BCL11B, BCL3, BCL6, BCOR, BICRA, BMAL1, BRCA1, BRD2, BRD3, BRD4, BRD7, BRD9, CBX3, CBX7, CCAR2, CD74, CDK7, CDK8, CDK9, CEBPA, CEBPB, CHD1, CHD2, CHD4, CHD7, CLOCK, CPSF3, CREB1, CREBBP, CTCF, CTCFL, CTNNB1, CUX1, CXXC1, DNMT3B, DPF2, E2F1, E2F4, E2F6, E2F7, EBF1, EGR1, EHF, ELF1, ELK4, EP300, EPAS1, ERCC6, ERG, ESR1, ETS1, ETV1, EZH2, FLI1, FOS, FOSL1, FOSL2, FOXA1, FOXA2, FOXF1, FOXM1, FOXO1, FOXP1, GABPA, GATA1, GATA2, GATA3, GATA4, GATA6, GFI1B, GLYR1, GRHL2, GTF2F1, HAND1, HAND2, HCFC1, HDAC1, HDAC2, HDAC3, HDAC6, HIF1A, HIRA, HNF1A, HNF4G, HNRNPL, HOXA9, HOXB13, HOXC9, HSF1, ICE1, INO80, INSR, INTS11, INTS13, IRF1, IRF2, IRF4, ISL1, JARID2, JMJD1C, JMJD6, JUN, JUNB, JUND, KAT2A, KDM1A, KDM2B, KDM5A, KDM5C, KDM6A, KDM6B, KLF4, KLF5, KLF6, KMT2A, KMT2C, KMT2D, LEO1, LMNA, LMNB1, LYL1, MAFF, MAFK, MAX, MAZ, MBD2, MBD3, MECP2, MED1, MED16, MEF2A, MEF2B, MEN1, MLLT1, MLXIP, MORC2, MPHOSPH8, MXI1, MYB, MYBL2, MYC, MYCN, NANOG, NCOA3, NCOR2, NELFA, NETO2, NEUROD1, NFIC, NFKB1, NFYA, NIPBL, NKX2-1, NKX2-5, NONO, NOTCH1, NR1H4, NR2C2, NR2F1, NR2F2, NR3C1, NRF1, NUP98, OTX2, PAX5, PAX6, PAX8, PBX3, PCF11, PCGF2, PGR, PHF2, PHF8, PHIP, PIAS1, PLAG1, PML, POU2F1, POU2F2, POU5F1, PPARG, PRKDC, RAD21, RAD51, RARA, RB1, RBPJ, RCOR1, RCOR2, RELA, REST, RFX5, RNF2, RUNX1, RUNX1T1, RUNX2, RXRA, RYBP, SETDB1, SFPQ, SGF29, SIN3A, SIX2, SIX5, SKI, SMAD1, SMAD2, SMAD3, SMARCA2, SMARCA4, SMARCB1, SMARCC1, SMC1A, SMC3, SNAI2, SOD1, SOX2, SP1, SPDEF, SPI1, SREBF2, SRF, SS18, SSRP1, STAG1, STAG2, STAT1, STAT2, STAT3, STAT5A, SUMO1, SUMO2, SUPT20H, SUPT5H, SUZ12, TAF1, TAF3, TAF7, TAL1, TASOR, TBP, TCF12, TCF3, TCF7L1, TCF7L2, TEAD1, TEAD4, TFAP2A, TFAP2C, TLE3, TP53, TP53BP1, TP63, TRIM28, TRPS1, USF1, USF2, USP7, VDR, WDR5, XBP1, XRCC4, YAP1, YY1, ZBTB16, ZBTB33, ZBTB7A, ZEB1, ZFX, ZIC5, ZMYND11, ZMYND8, ZNF143, ZNF274, ZNF341, ZNF366
Column: 12864_2023_9692_MOESM3_ESM.xlsx-Table_S2-Unnamed_1; 12864_2023_9692_MOESM3_ESM.xlsx-Table_S2-Unnamed_6
Caption: type classes (Fig. 3D). Similarly, we identified cell type-dependent TFs such as FOS and GATA**2**  Additional file 3: Supplementary Table 2. List of cell type-dependent TFs and cell types

Paper: PMC10560430
